Paper: PMC11966461
Source: Rummagene, which extracts columns of genes from supplementary tables. Genes are given as human symbols even where the study used another organism, and not in the table's order.

Column: fnins-19-1533253.nxml-Table_1-Protein_Name
Genes (35): ADAR, AGO1, ANAPC4, ANAPC7, CDC16, CDC23, CDC27, CDC42BPB, CNOT1, CYFIP2, DCAF7, DHCR7, DYRK1A, EFHD1, FAM117A, FAM117B, FAM53C, FGG, FN1, GLCCI1, GSPT1, LZTS2, NEXN, PHLDB2, PRKAR1A, PRRC2B, PSMD7, RECQL, RNF114, RPA1, SLC25A13, SMC3, TRMT61B, TROAP, UNC119B

Column: Table_1.xlsx-Table_S1-Gene_Name
Genes (1425): A2ML1, AARS1, AASDHPPT, ABCD3, ABCE1, ABCF1, ABCF2, ABLIM1, ACACA, ACAT2, ACIN1, ACLY, ACO2, ACOT7, ACP1, ACP3, ACSL3, ACTA2, ACTB, ACTBL2, ACTC1, ACTG1, ACTN1, ACTN4, ACTR10, ACTR1A, ACTR2, ACTR3, ADAR, ADD1, ADD3, ADH5, ADSS2, AFDN, AFG3L2, AGK, AGO1, AGPS, AHCY, AHNAK, AIFM1, AIMP1, AK1, AK2, AKAP12, AKR1B1, ALDH7A1, ALDH9A1, ALDOA, ALDOC, ALOX12B, ALPL, ALYREF, AMY1A, ANAPC1, ANAPC4, ANAPC5, ANAPC7, ANP32A, ANP32B, ANP32E, ANXA1, ANXA2, ANXA5, ANXA6, AP1B1, AP2A1, AP2A2, AP2B1, AP2M1, AP3B1, APEX1, API5, APMAP, APOD, ARCN1, ARF3, ARF4, ARG1, ARHGAP21, ARHGDIA, ARHGEF2, ARL3, ARL6IP4, ARPC1A, ARPC1B, ARPC2, ARPC4, ARPC5, ARPC5L, ASAH1, ASCC3, ASPH, ASPRV1, ATAD3A, ATIC, ATP1A1, ATP1B1, ATP2A2, ATP5F1A, ATP5F1B, ATP5MF, ATP5PB, ATP5PD, ATP5PO, ATP6V1A, ATP6V1B2, ATP6V1G1, ATXN10, ATXN2, ATXN2L, AVEN, AZGP1, BASP1, BAX, BCAS2, BCAT1, BCLAF1, BKGD, BLMH, BSG, BTF3, BTF3L4, BUB3, BUD31, BZW1, BZW2, C1QBP, C4A, C8orf33, CACYBP, CALD1, CALM3, CALML3, CALML5, CALR, CALU, CAMK2D, CAND1, CANX, CAP1, CAPN1, CAPN2, CAPNS1, CAPNS2, CAPRIN1, CAPZA1, CAPZA2, CAPZB, CARHSP1, CASC3, CASP14, CBX3, CCAR1, CCAR2, CCDC124, CCDC47, CCDC88A, CCT2, CCT3, CCT4, CCT5, CCT6A, CCT7, CCT8, CD2BP2, CDC16, CDC23, CDC27, CDC37, CDC42, CDC42BPB, CDC5L, CDH2, CDK1, CDK11B, CDK6, CDSN, CDV3, CEP131, CEP170, CFL1, CFL2, CHCHD3, CHERP, CHLSN, CHORDC1, CHTOP, CIRBP, CKAP4, CKAP5, CKB, CKMT1A, CLASP1, CLASP2, CLIC1, CLIC4, CLINT1, CLTC, CMPK1, CNBP, CNDP2, CNN2, CNN3, CNOT1, CNOT12, CNP, CNPY2, CNTFR, COIL, COL14A1, COPA, COPB1, COPB2, COPG1, COPS2, COPZ1, CORO1C, CORO2B, COTL1, COX6C, CPNE3, CPSF1, CPSF2, CPSF6, CPSF7, CRABP1, CRIP2, CRIPT, CRMP1, CS, CSDE1, CSE1L, CSNK1E, CSNK2A1, CSNK2B, CSRP1, CSRP2, CST6, CSTA, CSTB, CSTF3, CTNNA1, CTNNA2, CTNNB1, CTNNBL1, CTNND1, CTPS1, CTSA, CTSB, CTSD, CTSV, CTTN, CUL3, CXADR, CYB5B, CYB5R3, CYCS, CYFIP2, CYP51A1, DAPK1, DAPK3, DARS1, DBI, DBN1, DBNL, DBR1, DCAF7, DCD, DCTN1, DCTN2, DDAH2, DDB1, DDOST, DDX1, DDX17, DDX18, DDX19B, DDX21, DDX23, DDX39B, DDX3X, DDX42, DDX46, DDX5, DDX50, DDX6, DECR1, DEFA1, DERPC, DHCR24, DHCR7, DHX15, DHX30, DHX36, DHX9, DIABLO, DIDO1, DKC1, DLD, DLG5, DNAJA1, DNAJA2, DNAJB1, DNAJB6, DNAJC13, DNAJC7, DNAJC8, DNAJC9, DNM2, DNMT1, DOCK7, DPM1, DPY30, DPYSL2, DPYSL3, DPYSL4, DPYSL5, DRG1, DSC1, DSC3, DSG1, DSP, DSTN, DUT, DYNC1H1, DYNC1I2, DYNC1LI1, DYNC1LI2, DYNLL1, DYRK1A, EBP, ECHS1, ECM1, EDC4, EDF1, EEF1A1, EEF1B2, EEF1D, EEF1G, EEF2, EFHD1, EFHD2, EFTUD2, EIF1, EIF1AX, EIF2A, EIF2AK2, EIF2S1, EIF2S2, EIF2S3, EIF3A, EIF3B, EIF3C, EIF3D, EIF3E, EIF3F, EIF3G, EIF3I, EIF3J, EIF3K, EIF3L, EIF3M, EIF4A1, EIF4A2, EIF4A3, EIF4B, EIF4E, EIF4E2, EIF4G1, EIF4G2, EIF4G3, EIF4H, EIF5, EIF5A, EIF5B, EIF6, ELAVL1, ELAVL4, ELOC, EML4, ENAH, ENO1, ENO3, EP300, EPPK1, EPRS1, ERH, ERLIN1, ERLIN2, ERP29, ESD, ESYT1, ETF1, ETFA, EWSR1, EXOSC3, EXOSC6, EXOSC7, EZR, FABP5, FABP7, FADS1, FADS2, FAF2, FAM117A, FAM117B, FAM120A, FAM133B, FAM32A, FAM53C, FARSB, FASN, FAU, FDFT1, FDPS, FEN1, FERMT2, FGG, FH, FHL1, FIP1L1, FKBP1A, FKBP3, FKBP4, FLG, FLG2, FLII, FLNA, FLNB, FLNC, FLOT1, FLOT2, FMR1, FN1, FNTA, FOCAD, FRG1, FSCN1, FTL, FTSJ3, FUBP1, FUBP3, FUS, FXR1, FXR2, G3BP1, G3BP2, G6PD, GANAB, GAP43, GAPDH, GAR1, GART, GCN1, GDI1, GDI2, GFPT1, GGCT, GIGYF2, GJA1, GLCCI1, GLG1, GLIPR2, GLO1, GLRX, GLRX3, GLUD1, GLUL, GM2A, GMPS, GNAI2, GNAI3, GNAS, GNB1, GNB2, GOT2, GPI, GPS1, GRN, GSDMA, GSN, GSPT1, GSR, GSTO1, GSTP1, GTF2F1, GTF2F2, GTF2I, GTPBP1, GTPBP4, H1-10, H1-2, H1-4, H1-5, H2AC4, H2AX, H2AZ1, H2BC12, H3-3A, H3C1, H4C1, HACD3, HADHA, HADHB, HAL, HAT1, HDAC2, HDGF, HDLBP, HELLS, HINT1, HIP1, HMGA2, HMGB1, HMGB2, HMGB3, HMGCS1, HMMR, HNRNPA0, HNRNPA1, HNRNPA2B1, HNRNPA3, HNRNPAB, HNRNPC, HNRNPD, HNRNPDL, HNRNPF, HNRNPH1, HNRNPH2, HNRNPH3, HNRNPK, HNRNPL, HNRNPLL, HNRNPM, HNRNPR, HNRNPU, HNRNPUL1, HNRNPUL2, HRNR, HSD17B10, HSD17B12, HSD17B4, HSP90AA1, HSP90AB1, HSP90B1, HSPA1B, HSPA4, HSPA5, HSPA8, HSPA9, HSPB1, HSPD1, HSPE1, HSPH1, HTATSF1, HUWE1, HYOU1, IARS1, IDE, IDH1, IDH2, IDI1, IGF2BP1, IGF2BP2, IGF2BP3, IGF2R, IK, IKBIP, IL1RN, IL36G, IL37, ILF2, ILF3, IMMT, IMPDH2, INA, IPO5, IPO7, IPO9, IQGAP1, IRF2BP2, ISYNA1, ITGB1, ITPRID2, JPT1, JPT2, JUP, KARS1, KHDRBS1, KHSRP, KIAA0232, KIF1B, KIF23, KIF2A, KIF2C, KIF4A, KIF5B, KIF5C, KIFC1, KLC1, KLK10, KLK7, KPLCE, KPNA2, KPNA4, KPNB1, KPRP, KRT1, KRT15, KRT18, KRT23, KRT24, KRT4, KRT6B, KRT6C, KRT71, KRT73, KRT78, KRT79, KRT80, KTN1, LAMC1, LAP3, LARP1, LARP4, LARS1, LASP1, LBR, LCE1C, LCE2B, LCN2, LDHA, LDHB, LENG8, LETM1, LGALS1, LGALS7, LIG1, LIMA1, LIMCH1, LIN28A, LIN28B, LMAN1, LMNA, LMNB1, LMNB2, LRCH3, LRPPRC, LRRC47, LRRC59, LRRFIP1, LRRFIP2, LSG1, LSM12, LSM14A, LSM14B, LSM2, LSM3, LSM4, LSM7, LSM8, LSS, LTA4H, LUC7L, LUC7L2, LUC7L3, LUZP1, LZTS2, MACF1, MAGED1, MAGED2, MAGOHB, MANF, MAP1B, MAP2, MAP4, MAP4K3, MAP4K4, MAPK1, MAPK3, MAPRE1, MARCKS, MARCKSL1, MAT2A, MAT2B, MATR3, MB21D2, MCM2, MCM3, MCM4, MCM5, MCM6, MCM7, MCRIP1, MDH1, MDH2, ME1, MEST, METTL14, METTL3, MEX3A, MFAP1, MFGE8, MIB1, MIF, MLEC, MOGS, MOV10, MPRIP, MPST, MRE11, MSH2, MSH6, MSI1, MSI2, MSN, MTA2, MTDH, MTHFD1, MTX2, MYCBP, MYDGF, MYEF2, MYH10, MYH14, MYH9, MYL12A, MYL12B, MYL6, MYL6B, MYL9, MYLK, MYO18A, MYO1B, MYO1C, MYO1E, MYO5A, MYO6, MYO9B, NAA15, NACA, NAMPT, NAP1L1, NAP1L4, NAPA, NARS1, NASP, NCALD, NCAPD2, NCAPH, NCBP1, NCBP2, NCCRP1, NCKAP1, NDUFS1, NEFL, NEFM, NELFA, NES, NEXN, NHERF1, NHP2, NIPSNAP1, NME1, NME2, NONO, NOP56, NOP58, NOSIP, NPEPPS, NPM1, NQO1, NRBP1, NSF, NSFL1C, NSUN2, NTPCR, NUCLEOLIN, NUDC, NUDT21, NUFIP2, NUP93, NUSAP1, NUTF2, OLA1, OSBPL8, OTUB1, OTUD4, OXSR1, P3H1, P4HA1, P4HB, PA2G4, PABPC1, PABPC4, PABPN1, PAFAH1B1, PAFAH1B2, PAFAH1B3, PAICS, PAK2, PAK4, PALM2AKAP2, PAM16, PARD3, PARK7, PARP1, PAWR, PAXBP1, PBXIP1, PCBP1, PCBP2, PCLAF, PCM1, PCMT1, PCNA, PCNP, PDAP1, PDCD5, PDCD6IP, PDHB, PDIA3, PDIA4, PDIA6, PDS5A, PEA15, PEBP1, PEG10, PFAS, PFDN2, PFKL, PFKM, PFN1, PFN2, PGAM1, PGAM5, PGD, PGK1, PGRMC1, PHB1, PHB2, PHF5A, PHF6, PHGDH, PHLDB2, PIP, PKM, PKP1, PLCG1, PLD3, PLEC, PLEKHG3, PLIN3, PLK1, PLRG1, PLS3, PNN, PNP, POF1B, POLD1, POLDIP3, POLR2A, POLR2B, PON2, POR, POTEJ, PPA1, PPA2, PPIA, PPIB, PPIH, PPIL1, PPIL4, PPM1G, PPP1CA, PPP1CB, PPP1CC, PPP1R12A, PPP1R12C, PPP1R18, PPP1R9A, PPP1R9B, PPP2CA, PPP2R1A, PPP2R2A, PPP2R5D, PPP4R2, PPP6R3, PQBP1, PRDX1, PRDX2, PRDX4, PRDX5, PRDX6, PREP, PRKAR1A, PRKAR2A, PRKCSH, PRKDC, PRKRA, PRMT1, PRMT3, PRMT5, PRPF19, PRPF3, PRPF31, PRPF4, PRPF40A, PRPF6, PRPF8, PRPS1, PRR36, PRRC2A, PRRC2B, PRRC2C, PSAT1, PSMA1, PSMA2, PSMA3, PSMA4, PSMA5, PSMA6, PSMA7, PSMB1, PSMB2, PSMB3, PSMB4, PSMB5, PSMB6, PSMC1, PSMC2, PSMC3, PSMC4, PSMC5, PSMC6, PSMD1, PSMD11, PSMD12, PSMD13, PSMD2, PSMD3, PSMD4, PSMD6, PSMD7, PSME1, PSPC1, PTBP1, PTBP2, PTGES3, PTMA, PTPN1, PUF60, PUM2, PYGB, PYM1, QKI, RAB11B, RAB13, RAB14, RAB18, RAB1A, RAB2A, RAB5C, RAB6A, RAB7A, RAC1, RACK1, RAD23B, RAD50, RAI14, RALA, RALY, RAN, RANBP1, RANGAP1, RARS1, RBBP4, RBBP7, RBM10, RBM12, RBM14, RBM15, RBM17, RBM25, RBM26, RBM27, RBM3, RBM33, RBM39, RBM4, RBM8A, RBMX, RCBTB2, RCC2, RCN1, RCN2, RDX, RECQL, RFC1, RFC2, RFC3, RFC4, RFC5, RHOC, RNASE7, RNF114, RNH1, RNPS1, RO60, ROCK2, RP9, RPA1, RPA2, RPA3, RPL10, RPL10A, RPL11, RPL12, RPL13, RPL13A, RPL14, RPL15, RPL17, RPL18, RPL18A, RPL19, RPL21, RPL22, RPL23, RPL23A, RPL24, RPL26, RPL26L1, RPL27, RPL27A, RPL28, RPL29, RPL3, RPL30, RPL31, RPL32, RPL34, RPL35, RPL35A, RPL36, RPL36A, RPL37A, RPL38, RPL4, RPL5, RPL6, RPL7, RPL7A, RPL8, RPL9, RPLP0, RPLP1, RPLP2, RPN1, RPN2, RPRD1B, RPRD2, RPS10, RPS11, RPS12, RPS13, RPS14, RPS15, RPS15A, RPS16, RPS17, RPS18, RPS19, RPS2, RPS20, RPS21, RPS23, RPS24, RPS25, RPS26, RPS27, RPS27A, RPS27L, RPS28, RPS29, RPS3, RPS3A, RPS4X, RPS4Y1, RPS5, RPS6, RPS7, RPS8, RPS9, RPSA, RRBP1, RRM1, RRM2, RRP1B, RTCB, RTN4, RTRAF, RUVBL1, RUVBL2, S100A11, S100A13, S100A14, S100A16, S100A7, S100A7A, S100A8, S100A9, S100P, SAE1, SAFB, SAMM50, SAP30BP, SARNP, SART1, SART3, SBSN, SCAF4, SCAF8, SCD, SCRIB, SCRN1, SEC13, SEC16A, SEC22B, SEC23A, SEC31A, SEC61A1, SEC61B, SEC63, SELENOH, SEPHS1, SEPTIN11, SEPTIN2, SEPTIN7, SEPTIN9, SERBP1, SERPINA12, SERPINA3, SERPINB12, SERPINB3, SERPINB4, SERPINB5, SERPINB7, SERPINB8, SERPINH1, SET, SF1, SF3A1, SF3A2, SF3A3, SF3B1, SF3B2, SF3B3, SF3B4, SF3B5, SF3B6, SFN, SFPQ, SFXN1, SH3BGRL, SH3BGRL3, SH3GL1, SH3PXD2B, SHMT2, SHROOM3, SIPA1L3, SKIC8, SKP1, SLC25A1, SLC25A13, SLC25A24, SLC25A3, SLC25A5, SLC25A6, SLC2A1, SLC2A14, SLC3A2, SLTM, SMC1A, SMC2, SMC3, SMC4, SMG6, SMNDC1, SMS, SMU1, SND1, SNRNP200, SNRNP40, SNRNP70, SNRPA, SNRPA1, SNRPB, SNRPB2, SNRPC, SNRPD1, SNRPD2, SNRPD3, SNRPE, SNRPF, SNW1, SOD1, SORBS2, SOX2, SOX3, SPARC, SPATS2L, SPCS3, SPECC1L, SPRR1A, SPRR1B, SPRR2D, SPRR2E, SPRR2G, SPTAN1, SPTBN1, SPTBN2, SQLE, SRGAP1, SRGAP2, SRI, SRP14, SRP54, SRP68, SRP72, SRP9, SRPK1, SRPK2, SRPRA, SRPRB, SRRM1, SRRM2, SRRT, SRSF1, SRSF10, SRSF11, SRSF2, SRSF3, SRSF5, SRSF6, SRSF7, SRSF9, SSB, SSBP1, SSBP3, SSR1, ST13, STAU1, STAU2, STIP1, STMN1, STOML2, STRAP, STT3A, SUB1, SUGP1, SUGT1, SUMO1, SVIL, SYNCRIP, SYNM, TAF15, TAGLN, TAGLN2, TALDO1, TARDBP, TARS1, TBCA, TBCB, TBL2, TCEA1, TCERG1, TCF25, TCP1, TECR, TFG, TFRC, TGM1, TGM3, THOC1, THOC6, THRAP3, TIMM44, TJP1, TJP2, TKT, TLN1, TM9SF2, TMA16, TMCO1, TMED10, TMED7, TMEM43, TMOD3, TMPO, TMX1, TNPO1, TOMM20, TOX4, TPD52L2, TPI1, TPM1, TPM2, TPM3, TPM4, TPP2, TPR, TPT1, TRA2A, TRA2B, TRAP1, TRIM28, TRIM29, TRIM71, TRIOBP, TRIR, TRMT112, TRMT61B, TROAP, TSLIG3A, TSLIG3B, TSR1, TUBA1A, TUBA4A, TUBB, TUBB2A, TUBB2B, TUBB3, TUBB4B, TUBB6, TUFM, TWF1, TWF2, TXLNA, TXN, TXNDC17, TXNDC5, TXNL1, TXNRD1, TYMS, U2AF1, U2AF2, U2SURP, UBA1, UBA2, UBAP2, UBAP2L, UBE2C, UBE2D3, UBE2I, UBE2L3, UBE2N, UBQLN1, UBQLN2, UCHL1, UGDH, UGGT1, UNC119B, UPF1, UQCRC1, UQCRC2, USO1, USP10, USP14, USP39, USP5, USP7, USP9X, VAMP2, VAPA, VAPB, VARS1, VAT1, VAT1L, VCL, VCP, VDAC1, VDAC2, VDAC3, VIM, VIRMA, VPS35, WARS1, WBP11, WDR1, WDR33, WDR48, WDR77, WDR82, WLS, WTAP, XPO1, XRCC5, XRCC6, XRN2, YARS1, YBX1, YBX3, YES1, YLPM1, YTHDF1, YTHDF2, YTHDF3, YWHAB, YWHAE, YWHAG, YWHAH, YWHAQ, YWHAZ, ZC3H15, ZC3H4, ZC3HAV1, ZCCHC3, ZFR, ZNF207, ZNF326, ZNF428, ZRANB2, ZYX

Column: Table_1.xlsx-Table_S2-Gene
Genes (91): ACSS2, ACTG2, ADAMTS16, AFAP1L2, AHNAK2, ANK2, APLNR, APOE, ATOSB, ATP1B2, ATXN1, BMF, CACNA1G, CALB1, CALD1, CCND2, CDKN2B, CHL1, CLCN4, CNTNAP5, COL3A1, COL6A3, CUBN, CYP1B1, DCC, DCX, DLK1, DOK5, DYRK1A, E2F2, EDNRB, EGR1, EGR3, ENTPD1, F2RL2, FAT4, FMN1, FRZB, GPR20, GXYLT2, H2AC6, HMGB2, IGFBP5, ITPR1, JPH4, KANK4, KIF26B, LAMA2, LAMA4, LEF1, LUM, LZTS1, MAP1A, MYORG, NACAD, NALCN, NMNAT2, NRK, NWD2, PI15, PLEKHA6, PLP1, PMP22, PPM1F, PRUNE2, PTBP2, RAB27B, RAB7B, RGS6, S100A11, SCG2, SCN3A, SCRG1, SELENOP, SEMA3C, SEZ6L2, SLC16A4, SOX9, SRPX2, SULF1, TGFB2, TGFBI, THBS2, TMEM200A, TNFRSF19, TOM1L2, TYMS, UNC13A, WIPI1, XKR4, ZFHX2
